Paper: PMC12686805 (part 2 of 6)
Gene lists read by software from the paper's tables and supplementary files (Rummagene). Names were converted to human gene symbols, whatever the organism studied; row order is not kept.

Column: Table6.xlsx-4-gene_symbol
Genes (1463): AAAS, AAK1, ABCA3, ABCA5, ABCC10, ABCG1, ABHD16B, ABRAXAS1, ACKR3, ACKR4, ACOXL, ACRBP, ACSF3, ACTR5, ACVR1B, ADAM8, ADAM9, ADAMTS18, ADAP2, ADAT3, ADCK5, ADCY10, ADGRA1, ADGRB1, ADGRE3, ADGRG6, ADORA2A, ADRM1, AGER, AGPS, AHCYL1, AHSP, AK5, AK7, AK9, AKAP14, AKAP4, AKIP1, AKT1, ALCAM, ALDH1A1, ALDH3B1, ALK, ALPL, ANGPT1, ANGPTL4, ANKEF1, ANKMY1, ANKRD2, ANKRD33B, ANKRD44, ANKRD66, ANKUB1, ANLN, ANOS1, ANPEP, ANXA3, AOAH, AP1S1, AP4B1, API5, APOBEC4, APOBR, APOL6, ARAP2, AREG, ARF6, ARFIP2, ARFRP1, ARHGAP12, ARHGAP21, ARHGAP25, ARHGAP27, ARHGAP30, ARHGAP45, ARHGDIA, ARHGEF18, ARID3A, ARMC3, ARRB2, ARSJ, ASB9, ASPH, ATG101, ATG16L2, ATG3, ATG4D, ATP11A, ATP11B, ATP12A, ATP13A2, ATP13A4, ATP13A5, ATP2A3, ATP2C2, ATP6AP1, ATP6AP2, ATP6V0C, ATP6V0D2, ATP6V1G1, ATP8A1, AURKA, BACH1, BATF3, BAZ1A, BCAR1, BCAR3, BDNF, BEND3, BHLHE22, BIK, BIN2, BLOC1S2, BLOC1S3, BLOC1S4, BOLA2B, BORCS6, BPNT2, BRI3, BSPRY, BTBD1, BTBD9, BUB1, BUB1B, C1QL1, C2CD2L, CA2, CA4, CACFD1, CACNA1I, CACNA1S, CACNG7, CALHM6, CALM3, CAMK2D, CAMTA2, CAPN15, CAPN8, CAPNS2, CARD6, CARD9, CASKIN2, CASP10, CASS4, CATIP, CAV3, CBFA2T3, CBX4, CC2D1B, CCDC102B, CCDC126, CCDC13, CCDC163, CCDC175, CCDC177, CCDC198, CCDC33, CCDC40, CCDC68, CCDC81, CCDC83, CCDC85A, CCDC85C, CCDC88B, CCL26, CCM2, CCM2L, CCNA2, CCNB1, CCNB3, CCND3, CCNF, CCNO, CCNP, CCRL2, CD1B, CD226, CD244, CD2BP2, CD300LF, CD38, CD4, CD40, CD44, CD47, CD53, CD82, CDC20, CDC42BPB, CDC42EP1, CDC45, CDC50A, CDCA2, CDCA3, CDCA5, CDCA8, CDH1, CDH12, CDH15, CDH4, CDH5, CDHR3, CDHR4, CDK1, CDK16, CDK2AP2, CDK8, CDKN2D, CDRT4, CDS1, CELF6, CEMIP2, CENPF, CENPK, CENPL, CENPO, CENPT, CEP152, CEP170B, CEP55, CEP85, CFAP100, CFAP126, CFAP144, CFAP161, CFAP184, CFAP206, CFAP251, CFAP43, CFAP47, CFAP52, CFAP53, CFAP57, CFAP58, CFAP69, CFAP73, CFAP74, CFAP77, CFAP99, CGNL1, CHAC2, CHAF1A, CHCHD1, CHEK1, CHI3L1, CHRNA4, CHRNB2, CHSY3, CHTF18, CIB4, CISH, CKAP2L, CKAP4, CKS2, CLCA1, CLCN5, CLDN18, CLDN5, CLDN7, CLDN9, CLEC12A, CLEC16A, CLIC3, CLPTM1, CLSPN, CLTA, CLVS1, CMKLR1, CMTM4, CNN2, CNP, COL4A4, COMMD3, COMMD9, COQ4, CPAP, CPM, CPNE4, CRADD, CREB3L1, CRLF1, CRMP1, CRYBA4, CRYGN, CSF2, CSRNP1, CTDNEP1, CTPS1, CTSE, CTU1, CXADR, CXCL17, CXCR2, CYB561, CYB5D2, CYBA, CYP11A1, CYP2F1, CYRIB, CYSTM1, CYTIP, CYTL1, DAP3, DAPK2, DARS2, DAW1, DCAF6, DCAF8, DCDC1, DCLRE1B, DCSTAMP, DDI1, DDIT4, DEFB119, DEFB123, DELE1, DENND2D, DENND3, DGKQ, DIAPH1, DIAPH3, DIRAS2, DISC1, DKK1, DLGAP2, DLGAP3, DLGAP5, DLL1, DMAC1, DMRTA1, DNA2, DNAAF11, DNAAF5, DNAAF6, DNAH10, DNAH12, DNAH5, DNAH7, DNAI2, DNAI3, DNAJB12, DNALI1, DNASE1L1, DOCK10, DOCK4, DOCK5, DOCK8, DOHH, DOK2, DOT1L, DPCD, DPY19L2, DPY30, DPYD, DRAM1, DRAM2, DRC11, DRC12, DRC5, DRC7, DRC9, DSCAML1, DSG2, DSP, DTHD1, DTL, DUSP1, DUSP10, DUSP4, DUSP8, DYDC2, DYNC2I2, DYRK3, E2F1, E2F2, E2F3, E2F8, EAF1, ECE1, EEF1AKMT2, EEF1AKMT3, EFCAB10, EFCC1, EFHB, EFHD2, EFNA2, EHD1, EIF4G2, EIPR1, ELAPOR2, ELMO1, EMB, ENC1, ENKUR, ENO4, ENPP4, ENPP5, ENTPD4, ENTR1, EPAS1, EPGN, ERAP2, ERBIN, ERCC6L, EREG, ERICH3, ERN1, ESCO2, ESPL1, ESRP2, ESYT1, EVL, EXOC3L1, EXOSC6, EXPH5, EYS, EZH2, F2RL3, FAABTP, FAM110A, FAM120A, FAM161B, FAM162B, FAM167A, FAM174A, FAM174B, FAM216B, FAM221A, FAM222B, FAM237B, FAM43B, FAM50A, FAM53B, FAM78B, FAM81B, FANK1, FBRSL1, FBXL8, FBXO15, FBXO5, FBXO6, FCHO1, FCRL2, FDX2, FEM1C, FEN1, FFAR2, FFAR3, FGF20, FGFBP1, FHAD1, FHIP1A, FIGNL2, FIZ1, FKBP1A, FKBP4, FLACC1, FLT1, FMNL1, FMO2, FMO4, FOXJ1, FOXM1, FOXP4, FPR2, FRMPD2, FSCN2, FXYD4, FXYD5, GAB3, GADD45B, GADD45G, GAK, GALNS, GAPT, GATA1, GATAD2A, GCM1, GCNA, GDPD5, GGA2, GH1, GINS1, GIPC3, GJB7, GLDN, GLRX2, GLYR1, GMCL1, GMFG, GMNC, GNA11, GNAL, GNAS, GNB1, GNG5, GNGT2, GNPDA1, GNPTAB, GOLGA4, GP1BA, GP6, GPC2, GPD1L, GPR137, GPR142, GPR157, GPR4, GPRC5A, GPRC5D, GRAMD1A, GRAMD1C, GRAP2, GRIA4, GRIN2A, GRIN3B, GRK2, GRK3, GRK6, GRM3, GRXCR1, GSAP, GSE1, GSG1, GSTO2, GTF2B, GTSE1, GUCY1A2, GXYLT1, H2AC6, H2AX, H2AZ1, H3C8, HASPIN, HAUS7, HBEGF, HECW2, HENMT1, HES1, HES6, HEXB, HGS, HHAT, HHATL, HHIP, HIGD1B, HIGD1C, HIP1R, HIPK2, HIVEP3, HJURP, HLX, HMGA1, HNF1B, HNRNPAB, HOATZ, HOPX, HPCAL1, HPGD, HPRT1, HPS6, HPSE, HS3ST3A1, HSBP1L1, HSD11B2, HSPB3, HTATIP2, HTR1D, HTR1E, HTR4, HTR5A, HYDIN, IBSP, ICAM2, IDO1, IDUA, IER2, IFFO2, IFI44L, IFIH1, IFIT2, IFT80, IGF2BP3, IGSF23, IGSF6, IKZF1, IL10, IL10RB, IL15, IL1A, IL20RA, IL23A, IL2RB, IMPA2, IMPDH1, IMPG2, INO80B, INPP5F, INTS1, INTS6, IPCEF1, IPO13, IQGAP3, IRAK1, IRAK2, IRF4, IRF6, IRF8, IRX1, IRX2, IRX3, IRX4, IRX5, IRX6, ISM2, ITGA2B, ITK, ITPRID1, JHY, JPT2, JRKL, JUN, KANK3, KAT2B, KAZN, KCNG2, KCNJ13, KCNK3, KCNK4, KCNRG, KCTD11, KCTD14, KDF1, KDR, KDSR, KIAA0319L, KIAA2013, KIF11, KIF13B, KIF14, KIF15, KIF16B, KIF18B, KIF20A, KIF21B, KIF22, KIF23, KIF26A, KIF4A, KIF6, KIFC1, KIFC3, KIRREL3, KIT, KLC3, KLF13, KLF16, KLHL34, KLHL35, KLHL4, KLHL6, KLRG2, KNDC1, KNTC1, KPNA2, KRAS, KREMEN2, KRT31, KRT72, KRT80, KRT86, KRTCAP3, KTI12, L3MBTL2, LAMA1, LAMB3, LAMP3, LAMTOR1, LARP4B, LAT, LAT2, LAX1, LCLAT1, LCN8, LDHAL6B, LDLRAD1, LDLRAD2, LDLRAP1, LEPROTL1, LGI3, LHB, LIMCH1, LIMK1, LIPG, LIPT2, LKAAEAR1, LLGL2, LMF2, LMO7, LMTK2, LPAR3, LPCAT1, LPCAT2, LPL, LRCH4, LRFN3, LRGUK, LRMDA, LRP2, LRP2BP, LRPAP1, LRRC10B, LRRC14, LRRC14B, LRRC20, LRRC23, LRRC34, LRRC36, LRRC46, LRRC56, LRRC73, LRRC74B, LRRIQ3, LRRN3, LRWD1, LSM4, LSM8, LXN, LYL1, LYN, LYPD6B, LYPLA2, MACIR, MAEL, MAFG, MAGI1, MAL2, MALSU1, MAMLD1, MAN2A2, MANBA, MAP2K3, MAP3K10, MAP3K11, MAP3K19, MAP3K6, MAP3K8, MAP4K1, MAPK13, MAPK14, MAPK15, MAPKAPK3, MAPKAPK5, MAPT, MARCHF9, MARCKS, MARK4, MARVELD2, MATCAP1, MATK, MBD2, MBD3, MBOAT7, MCCC1, MCCD1, MCIDAS, MCL1, MCM10, MCM4, MCOLN2, MCOLN3, MCRIP1, MCTP1, MDH1B, MED16, MED22, MEGF6, MEIG1, MFNG, MFSD12, MGAT4B, MGST3, MICAL2, MID1IP1, MIDN, MINPP1, MIS12, MISP3, MITD1, MKI67, MLIP, MLST8, MMP15, MMP7, MOB1B, MOB3A, MOB3B, MOCS1, MORN5, MPG, MPV17L2, MREG, MROH1, MRPL30, MRPL48, MRPL54, MTAP, MTCH1, MTCL3, MTMR1, MTOR, MTUS1, MUC13, MUC5AC, MXD1, MYBL2, MYBPH, MYH15, MYH2, MYMK, MYO18A, MYO1B, MYO1D, MYO1E, MYO1G, MYOZ1, MYOZ2, MYRFL, NABP1, NACC1, NADSYN1, NAGK, NAPSA, NAV2, NCAPD3, NCAPG, NCAPH, NCKAP5, NDC80, NDFIP2, NDNF, NDST1, NDUFB1, NECAP2, NECTIN2, NFASC, NFKB2, NFKBIE, NHLRC1, NHSL1, NIPAL2, NKX2-1, NKX3-1, NLK, NLRP1, NLRP6, NME2, NME3, NME9, NOVA2, NOXA1, NPC2, NPLOC4, NPW, NR3C1, NRARP, NRSN1, NSD2, NSUN2, NUAK1, NUAK2, NUBP2, NUDT14, NUDT16, NUDT16L1, NUDT9, NUP50, NUP88, NXPH2, NYAP2, OAT, OAZ3, OCLN, ODAD3, ODAD4, OLFM3, OPTC, ORC1, ORC6, ORMDL2, OSTF1, OTOF, OVOL2, OVOL3, P2RX4, P2RX6, P2RY14, P2RY2, P2RY8, P3H2, PABIR2, PACC1, PAG1, PALM2AKAP2, PAQR4, PARD6B, PARP12, PARP15, PATJ, PAXX, PBK, PBX3, PCBP1, PCDH1, PCDH10, PCED1B, PCLAF, PCNA, PDGFA, PDZD4, PEPD, PEX6, PGAM2, PGAP2, PGBD2, PGD, PGGHG, PGPEP1, PGS1, PHACTR1, PHEX, PHF7, PHLDA2, PIDD1, PIK3CD, PIK3CG, PILRA, PIM2, PIMREG, PIN1, PIP4K2C, PISD, PKP3, PLCB2, PLCB3, PLEC, PLEKHG4B, PLK1, PLOD3, PLPP2, PLS1, PLSCR5, PLXNB1, PLXNC1, PM20D2, PODXL2, POGLUT1, POLB, POLH, POLR1G, POLR2C, POM121C, PPBP, PPM1B, PPP1CA, PPP1R13B, PPP1R14B, PPP1R14C, PPP1R15B, PPP1R16A, PPP1R2, PPP1R35, PPP1R3D, PPP1R42, PPP2CA, PPP2R5A, PPP5C, PPP6C, PPP6R1, PPP6R2, PRAG1, PRC1, PREP, PREPL, PREX1, PRICKLE4, PRKCH, PRKCQ, PRKN, PRKX, PRL, PRMT6, PRPSAP1, PRR15L, PRR5L, PRSS48, PRSS8, PSD4, PSMA7, PSMB8, PSME3, PTCHD1, PTEN, PTGIR, PTGS2, PTP4A1, PTP4A3, PTPN18, PTPN6, PTPRC, PTPRF, PTPRJ, PUF60, PVALB, PYCR2, PYCR3, QRFPR, RAB11FIP1, RAB14, RAB19, RAB27A, RAB29, RAB7A, RAB8A, RABL6, RACGAP1, RAD51, RAD51AP1, RAD51C, RAD54L, RAD9A, RAMP3, RANBP17, RANGAP1, RAP2C, RASAL3, RASSF5, RASSF7, RBM15, RBM28, RBM47, RCAN3, RCBTB2, RCC2, RDH14, RECQL4, REM1, RESF1, REXO4, REXO5, RFC3, RFC5, RFESD, RFFL, RFLNB, RFNG, RFXANK, RGCC, RGS19, RHOBTB3, RHOG, RHOT2, RHPN1, RIGI, RIMS1, RINL, RIOX1, RIPK2, RIPK4, RMC1, RMI2, RNASEH2B, RNF10, RNF126, RNF144B, RNF170, RNF214, RNF222, RNF4, RNPEPL1, ROBO4, ROPN1, ROS1, RPA3, RPS19BP1, RPUSD1, RRAGC, RRAGD, RREB1, RRM2, RSPH1, RSPH14, RSPO2, RTCA, RTN3, RTN4, RTN4RL2, RUNX1, RUNX3, S1PR1, S1PR3, SACK1B, SACK1D, SAP25, SAP30, SAPCD2, SARNP, SAXO4, SBK2, SBNO2, SCAND1, SCEL, SCGB1A1, SCNN1A, SCNN1G, SDR16C5, SELL, SELPLG, SEPTIN4, SERPINB2, SERTAD2, SERTM2, SEZ6L2, SFMBT1, SFTA2, SFTPB, SFTPC, SGK1, SGMS1, SGO1, SGPP2, SH2D1B, SH2D3A, SH2D6, SH3BP1, SH3TC1, SHARPIN, SHC3, SHCBP1, SHISA2, SHKBP1, SHROOM2, SHROOM3, SIGIRR, SIPA1L3, SIRT2, SKA3, SKAP2, SKIL, SLC10A4, SLC13A2, SLC13A4, SLC15A5, SLC16A13, SLC16A3, SLC16A6, SLC1A1, SLC22A31, SLC27A4, SLC33A2, SLC34A2, SLC35D2, SLC37A2, SLC38A12, SLC39A1, SLC39A2, SLC43A3, SLC44A3, SLC46A3, SLC4A5, SLC50A1, SLC66A1, SLC6A4, SLC8B1, SLCO4C1, SLX1A, SLX4, SLX9, SMAD6, SMAGP, SMARCD2, SMC2, SMC4, SMIM1, SMIM10L1, SMIM12, SMIM13, SMIM22, SMS, SNN, SNRNP27, SNTN, SNX11, SNX20, SNX25, SNX8, SOAT1, SOCS1, SOD3, SORL1, SORT1, SOWAHB, SOWAHD, SOX11, SOX13, SOX18, SOX2, SP140, SPAAR, SPACA4, SPAG5, SPAG6, SPAG8, SPATA18, SPATA32, SPC24, SPDEF, SPEF1, SPEF2, SPNS1, SPNS2, SPPL2B, SPRING1, SRRD, SRSF9, SSH2, SSTR1, STARD8, STAT2, STIL, STIM1, STK10, STK11, STK11IP, STK17A, STK25, STK32B, STOX1, STPG1, STRA8, STRADB, STRIT1, STRN, STXBP3, STXBP5L, STXBP6, SUDS3, SUSD2, SUSD6, SYAP1, SYMPK, SYNGR2, SYNGR3, SYT6, TACC3, TAGLN2, TAP1, TAPBP, TARBP1, TAS2R40, TBC1D10C, TBC1D16, TBC1D8, TBX21, TCAF2, TCF15, TCIM, TCIRG1, TECPR1, TEKT2, TEKT3, TEKT4, TEKT5, TEPSIN, TESPA1, TEX26, TEX264, TFE3, TGFA, TIFAB, TIGD3, TINAG, TIPIN, TJP3, TLE2, TLE6, TLNRD1, TLR4, TM2D2, TM6SF1, TMBIM4, TMC5, TMC6, TMC7, TMEM100, TMEM106C, TMEM11, TMEM130, TMEM138, TMEM144, TMEM150C, TMEM156, TMEM160, TMEM170B, TMEM175, TMEM178A, TMEM185B, TMEM222, TMEM229B, TMEM250, TMEM254, TMEM265, TMEM273, TMEM41B, TMEM61, TMEM63A, TMEM86A, TMEM88, TMPRSS3, TMSB4X, TNFRSF6B, TNFSF13, TNFSF18, TNFSF9, TNK1, TNNC2, TNNI1, TOB2, TOE1, TOGARAM2, TOMM40, TOP2A, TP53INP1, TP73, TPBGL, TPCN1, TPX2, TRABD, TRABD2A, TRAF6, TRAPPC14, TRAT1, TRDN, TREM1, TRIB1, TRIM36, TRIM62, TRIR, TRMT9B, TROAP, TRPM6, TSG101, TSGA10, TSLIG1, TSLP, TSPAN12, TSPAN13, TSPAN17, TSPAN19, TSPAN6, TSPO, TTC13, TTC29, TTLL9, TUBB4A, TUBG1, TUFT1, TXNL4A, UBAC2, UBASH3A, UBASH3B, UBE2C, UBE2F, UBE2G1, UBE2M, UBE2S, UBE2T, UBE3C, UBL3, UBL5, UBLCP1, UBN1, UFD1, UHRF1, ULK4, UNC13B, UNC13D, UNC5A, USB1, USF2, USP32, VAC14, VAMP8, VAPB, VAV2, VBP1, VEGFA, VEPH1, VILL, VKORC1L1, VMAC, VMP1, VPS54, VRK2, VSTM1, VSTM2B, VWA3B, WASHC1, WDFY1, WDR18, WDR37, WDR49, WDR62, WDR86, WDR88, WFDC2, WHAMM, WHRN, WNK1, WNT3A, WWC1, WWC2, XPO6, XYLT1, YAF2, YDJC, YES1, YKT6, YWHAE, YWHAH, ZBTB16, ZBTB42, ZBTB7B, ZCCHC2, ZDHHC12, ZDHHC2, ZDHHC22, ZDHHC3, ZFAND3, ZFP36, ZGPAT, ZGRF1, ZMAT2, ZMAT3, ZMAT5, ZMYND10, ZMYND12, ZMYND19, ZNF106, ZNF281, ZNF385B, ZNF580, ZNF598, ZNF628, ZNF672, ZNF697, ZNF710, ZNF768, ZNF792, ZNF800, ZSWIM4, ZWINT, ZXDC

Column: Table6.xlsx-5-gene_symbol
Genes (239): AADACL4, ABCC8, AGR2, APOBEC2, AQP12B, AQP8, ARFGAP3, ARHGEF33, ARL14EPL, ARX, ASB4, ASB5, ASNS, ASZ1, ATOH7, BCAT1, BEND4, BHLHA15, BICDL2, BRME1, C2CD4A, CADPS, CALB1, CBLIF, CCKAR, CCL28, CDK5R2, CDX2, CEL, CELA1, CELF3, CGA, CHGB, CHML, CIDEA, CIMAP1A, CLCNKA, CLDN19, CLGN, CLPS, CLRN3, CMTM2, CPA1, CPA2, CPA4, CPA5, CPB1, CPLX2, CRYBA2, CTRB2, CTRL, CUZD1, DCDC2, DCX, DENND11, DERL3, DNAJC6, DNASE1, DPEP1, DTNB, DZIP1L, EAF2, EDEM3, EGF, EIF4EBP1, ELL2, EMX1, ENTPD7, EPB41L5, ERLN, ERO1B, ERP27, FABP4, FAM110C, FAM222A, FAM3B, FBXO44, FFAR1, FKBP11, FSTL4, FXYD2, FZD9, G6PC2, GARIN4, GATM, GCG, GDAP1, GFI1, GGT1, GIPC2, GJD2, GMPPB, GP2, GPR119, GPR160, GPR22, GRP, GTF3C5, GUCY2C, H1-2, HEPACAM2, IAPP, ICA1, IFRD1, IGF2BP1, IL22RA1, ILDR1, INS, INSM1, KCNB2, KCNH6, KCNJ11, KCNK16, KCNK9, KIRREL2, KLK1, KRT77, KRT78, KRT79, LARGE2, LHX5, LIFR, LRRC19, MAFA, MAGT1, MARVELD3, MESP1, MLN, MPV17L, MYH4, MYH8, NEUROD1, NKAIN1, NKX2-2, NKX2-3, NKX6-1, NOS1, NPR3, NTM, OSCAR, PATL2, PAX6, PCSK1, PCSK1N, PDCD1, PDIA2, PDX1, PERCC1, PGAP6, PIK3C2G, PIWIL4, PLA2G1B, PNLIP, PNLIPRP1, PNLIPRP2, PPY, PRLH, PRLR, PRSS2, PRSS36, PSAT1, PSMB10, PTF1A, PTPRN, PTPRN2, PVALEF, PYY, QSOX2, RAB26, RAB3C, RAB3D, RAMP1, RBPJL, REG3A, RFX6, RNF183, RNF186, RNF223, RPH3AL, RRBP1, RTN4IP1, SCG2, SCG3, SCGB1C1, SCGN, SCTR, SEC11C, SEL1L, SERP1, SERPINI2, SHANK2, SLC12A8, SLC17A7, SLC17A9, SLC18A1, SLC25A22, SLC30A8, SLC33A1, SLC35D3, SLC43A1, SLC4A4, SLC5A8, SLC7A1, SLC7A4, SLITRK1, SNTB1, SPATA4, SPCS3, SPINK1, SRD5A1, SSR1, SST, SSTR3, ST18, SYCN, SYN2, SYT10, TC2N, TCN1, TEX11, TFF1, TFF2, TMED6, TMEM171, TMEM196, TMEM72, TPD52, TRAM1, TXNDC11, UCN3, UCP1, UNC13A, UNC80, VSTM2L, WDR72, XBP1, ZDHHC23, ZG16, ZNF804B

Column: Table6.xlsx-6-gene_symbol
Genes (1618): AAMP, AAR2, AASDH, AATF, ABCA9, ABCB7, ABCC4, ABCC5, ABCF1, ABI1, ABITRAM, ABLIM2, ABRAXAS2, ABTB3, ACAP2, ACKR1, ACP3, ACSBG1, ACTA2, ACTG2, ACTL6A, ACTL7B, ACTN1, ACTN4, ACTR1B, ACTR6, ACVR2A, ADAM10, ADAM11, ADAM22, ADAMTS20, ADAMTS5, ADAMTSL3, ADAT1, ADAT2, ADCK1, ADCYAP1R1, ADD3, ADGRB2, ADGRB3, ADGRD1, ADGRD2, ADGRG1, ADGRL1, ADIRF, ADORA2B, ADPRM, ADRA2C, ADSL, AHI1, AHNAK2, AIDA, AIF1L, AIMP2, AKAP11, AKAP12, AKAP6, AKTIP, ALDH1A3, ALKBH3, ALMS1, ALX1, AMPD3, AMPH, ANGPT2, ANGPT4, ANGPTL1, ANKRD27, ANKRD34A, ANKRD39, AP3S2, AP4S1, AP5B1, APBB3, APOLD1, APPL1, AQR, ARC, ARFIP1, ARHGAP10, ARHGEF19, ARHGEF25, ARID5A, ARL13B, ARL14EP, ARL2, ARL3, ARL4A, ARMC1, ARMC8, ARMCX3, ARMCX4, ARSL, ART4, ASAP3, ASB2, ASIC4, ASPA, ASTE1, ASTN1, ATE1, ATF2, ATF6, ATG14, ATG16L1, ATG7, ATIC, ATL2, ATL3, ATMIN, ATP1A4, ATP6V1B1, ATP8B1, ATXN1, AVEN, AXL, AZI2, B3GALNT2, BABAM2, BBS1, BBS4, BBS7, BCAS1, BCCIP, BCDIN3D, BDKRB1, BDKRB2, BECN1, BEND6, BIN1, BIN3, BLMH, BMP6, BMX, BNIP1, BNIP3L, BNIPL, BRCA2, BRD8, BRINP3, BRIX1, BRK1, BRSK1, BST1, BTF3, BTNL9, BTRC, BYSL, C1QTNF1, C1QTNF12, C1QTNF4, CA11, CA5B, CABP1, CACNA1C, CACNA1E, CACNA2D2, CAD, CADM2, CALCOCO2, CALD1, CALU, CAMK2B, CAMKK1, CAND1, CAP2, CAPRIN2, CARF, CARMIL1, CASQ1, CASQ2, CAST, CBFA2T2, CBLL1, CBX6, CCDC138, CCDC174, CCDC28A, CCDC43, CCDC66, CCDC80, CCDC86, CCDC90B, CCNDBP1, CCNT1, CCT3, CCT4, CCT6A, CD101, CD109, CD22, CDC23, CDC26, CDC40, CDCA7, CDCA7L, CDH13, CDH19, CDK15, CDK7, CDKAL1, CEBPZ, CELSR3, CEMIP, CEND1, CENPC, CEP19, CEP192, CEP44, CEP57L1, CEP63, CEP95, CFAP36, CFDP1, CGRRF1, CHM, CHMP4C, CHP2, CHRDL1, CHRDL2, CHRM2, CHRNA6, CHRNA7, CHRNE, CHST12, CHURC1, CIAO1, CIBAR1, CILP, CLCC1, CLEC11A, CLEC3B, CLIP1, CLIP4, CLK3, CLMN, CLMP, CLNS1A, CLSTN2, CMSS1, CMTM5, CNBP, CNN1, CNOT1, CNR1, CNRIP1, CNTN1, CNTN3, CNTN4, CNTN6, CNTNAP5, COA5, COG5, COG7, COL14A1, COL17A1, COL1A1, COL1A2, COL20A1, COL23A1, COL24A1, COL28A1, COL3A1, COL5A3, COL7A1, COL8A2, COPA, COPG2, COPS2, COPS3, COPS4, COPS6, COPS7A, COPS9, COPZ2, COQ3, CORO2A, COX20, CPA6, CPNE8, CPPED1, CPSF3, CPT1B, CPZ, CRABP2, CRACD, CRBN, CREB3, CREBRF, CRISPLD2, CRNKL1, CRTC3, CRYBG3, CS, CSDC2, CSE1L, CSF2RB, CSMD1, CSNK1G1, CSNK2A1, CSTF1, CSTF2, CTC1, CTHRC1, CTNNA2, CTNNB1, CTNNBL1, CTU2, CUL2, CUL4B, CUL5, CWC15, CWF19L1, CXCL14, CYB5R2, CYFIP2, CYP1B1, CYP20A1, CYP27C1, CYP39A1, CZIB, DCAKD, DCC, DCLK1, DCN, DCP1B, DCTN4, DCUN1D1, DCUN1D4, DDB1, DDIT4L, DDX10, DDX18, DDX19A, DDX21, DDX27, DDX46, DDX50, DDX52, DDX55, DDX59, DDX60, DEF6, DEF8, DENND10, DENND2C, DENND4C, DENR, DES, DEUP1, DEXI, DGKG, DHX32, DHX35, DHX37, DHX38, DHX40, DHX9, DIMT1, DIO3, DIS3, DIS3L, DIXDC1, DLX3, DLX4, DMAC2L, DMD, DNAJA2, DNAJB4, DNAJC13, DNAJC2, DNAJC24, DNAJC4, DNAL1, DNMBP, DNTTIP2, DOCK11, DPM1, DPP10, DPYSL3, DQX1, DSEL, DTNA, DTWD1, DVL3, DYNLT2B, EBF1, EBF3, ECD, ECM1, ECM2, ECRG4, EDAR, EDIL3, EEF2K, EEF2KMT, EFCAB7, EFTUD2, EGFL8, EGFR, EIF1AX, EIF1B, EIF2A, EIF2B1, EIF2B2, EIF2B3, EIF2B4, EIF2B5, EIF2D, EIF2S3, EIF3B, EIF3D, EIF3E, EIF3H, EIF3K, EIF3L, EIF3M, EIF4A3, EIF4B, EIF4E2, EIF4H, EIF5B, ELAC1, ELMOD3, ELOVL4, ELP1, ELP3, ELP4, EME1, EMG1, EMILIN3, EML1, ENOX2, ENTPD1, ENTPD6, EPHA3, EPHX4, EPS8, ERAL1, ERCC1, ERCC3, ERCC4, ERCC5, ERI3, ERICH5, ERLIN2, ERMARD, ESRRG, ESS2, EVC, EVC2, EXOC1, EXOC3, EXOC7, EXOSC2, EXOSC8, EYA2, F13A1, FAF1, FAM114A1, FAM13C, FAM156A, FAM180A, FAM216A, FAM217B, FAM221B, FAP, FAR1, FARS2, FARSB, FAS, FASTKD2, FBLN2, FBN3, FBP2, FBXL5, FBXO21, FBXO32, FBXW8, FCER1A, FGF11, FGF13, FGF16, FGFR1OP2, FGL2, FHL2, FHL5, FHOD3, FIBCD1, FIG4, FIS1, FKBP10, FKBP14, FLNC, FNIP1, FNTA, FOCAD, FOSL2, FOXD3, FOXRED2, FRZB, FTO, FTSJ3, FXR1, FZD10, FZD3, G3BP2, GABBR2, GABPA, GABRA3, GALNT12, GALNT2, GALNT5, GAN, GAR1, GAS1, GASK1A, GASK1B, GBF1, GCN1, GCNT4, GDPD2, GEMIN2, GEMIN4, GEMIN5, GEMIN6, GET1, GET4, GFAP, GFOD1, GFPT2, GHR, GIGYF2, GIMAP8, GINS3, GLB1L, GLIS1, GLP2R, GM2A, GMDS, GNAI3, GNAO1, GNAT2, GNB5, GNG10, GNL2, GNL3L, GOLGA7, GOLM2, GOLPH3L, GORAB, GPAT3, GPATCH11, GPATCH2, GPATCH4, GPI, GPR17, GPR63, GPR68, GPSM2, GRIA1, GRIA3, GRID2, GRIK2, GRPEL1, GSC2, GSPT2, GTF2H1, GTF2H3, GTF2IRD1, GTPBP4, GYS1, HACD4, HAND2, HAP1, HAPLN1, HAPLN3, HAT1, HCFC1R1, HDAC8, HDAC9, HECTD1, HECTD3, HELQ, HELZ, HEPACAM, HEPHL1, HIF1A, HNRNPA1, HNRNPA3, HNRNPDL, HNRNPK, HOOK3, HOXA10, HOXA11, HOXA7, HOXA9, HOXD10, HOXD11, HOXD3, HOXD4, HOXD8, HOXD9, HRC, HRH1, HS3ST1, HS6ST2, HSBP1, HSCB, HSP90AA1, HSP90AB1, HSPA12A, HSPA2, HSPA4, HSPA4L, HSPB6, HSPB7, HSPBP1, HSPH1, HTR1B, HTR7, HTRA3, HYPK, IAH1, IARS1, ICE2, IDH3B, IFT122, IFT22, IFT46, IFT52, IGBP1, IGDCC4, IGSF10, IK, IL17B, IL17RD, IL33, IL3RA, ILK, IMPDH2, INHBB, INPP5B, INPP5J, INTS10, INTS13, INTS14, INTS6L, INTS9, INVS, IPO11, IPO5, IPO8, IRAG1, ITGA11, ITGAE, ITGB1BP2, ITGB4, ITGBL1, ITIH5, ITPK1, JAKMIP2, JMJD1C, JMJD6, JMJD7, JPH2, JPH4, KALRN, KANK1, KARS1, KAT14, KAT2A, KAT7, KATNA1, KAZALD1, KBTBD12, KBTBD13, KCNA5, KCNB1, KCND3, KCNE4, KCNF1, KCNG1, KCNH2, KCNIP1, KCNJ8, KCNMB1, KCNMB2, KCNN3, KCNN4, KCNQ5, KCTD3, KDELR3, KERA, KHDRBS2, KHDRBS3, KIAA0513, KIDINS220, KIF5A, KIF5C, KIFBP, KIZ, KLHL14, KLHL21, KLHL23, KLHL24, KLHL26, KLHL28, KLHL3, KLHL30, KLHL32, KLHL38, KLK4, KPNA1, KPNB1, KRI1, KRR1, KRT40, LAMA2, LAMTOR3, LDB3, LETMD1, LGALS12, LGI1, LGR6, LHCGR, LIMA1, LIMK2, LIMS2, LIN7B, LINGO2, LINS1, LMBR1, LMO3, LMOD1, LPO, LRCH1, LRCH2, LRIG2, LRP12, LRP8, LRRC40, LRRC58, LRRC9, LRRN1, LRRTM1, LSG1, LSM11, LSM3, LSP1, LTO1, LTV1, LUM, LUZP2, LVRN, LYRM1, LYRM9, MAD2L1BP, MADCAM1, MAEA, MAFF, MAGED1, MAGEL2, MAGOHB, MAP2K5, MAP3K4, MAP3K7, MAP3K7CL, MAPK1IP1L, MAST1, MAVS, MB21D2, MBNL1, MCF2, MCF2L2, MCMDC2, MCTS1, MDGA2, ME1, MED14, MED17, MED18, MED27, MED29, MED31, MED7, MEIS2, MEOX1, MEST, METAP1, METAP2, METTL16, METTL8, MFF, MFN2, MIA, MIB1, MICU1, MID1, MIER1, MIGA1, MINK1, MIPOL1, MITF, MLF2, MMGT1, MMP16, MMRN1, MMS19, MNAT1, MNMIP1, MON1A, MON2, MORC3, MORC4, MORF4L1, MORF4L2, MOSPD1, MOSPD3, MPHOSPH10, MPI, MPZ, MRAP2, MRGPRF, MRM3, MRPL11, MRPL17, MRPL22, MRPL3, MRPL4, MRPL45, MRPS18A, MRPS18B, MRPS21, MRPS9, MRTFA, MSH2, MSH6, MSL3, MSTO1, MSX2, MTFR1L, MTHFD2, MTMR11, MTMR6, MTPAP, MTR, MTREX, MTRR, MUC1, MYH11, MYL9, MYLK, MYO3A, MYO7B, MYOM1, MYT1L, N4BP2L2, NAA20, NAA25, NAALADL2, NACA, NARF, NAV3, NBAS, NCAM2, NDE1, NDP, NDUFAF3, NEB, NEFM, NEGR1, NEK1, NEK9, NELFCD, NEMF, NET1, NEXMIF, NFATC3, NFE2L2, NFX1, NHS, NICN1, NIPAL1, NLGN3, NME5, NMU, NOB1, NOL11, NOLC1, NONO, NOP14, NOP2, NOP56, NOX1, NOX5, NPM1, NPM3, NPPC, NPTXR, NPY1R, NR1D1, NR2C1, NRBP1, NRCAM, NRIP2, NRIP3, NRK, NRN1, NRSN2, NSL1, NSMAF, NT5C, NTF3, NTRK2, NUB1, NUDCD1, NUDT2, NUDT21, NUP133, NUP37, NUP54, NUP58, NVL, NWD1, NXPE3, NXPH3, NYAP1, OCA2, OCRL, ODC1, OFD1, OGA, OGFOD1, ORAI3, ORC3, ORC4, ORC5, OSBPL9, OSER1, OSR2, OSTN, OTOGL, OTUD6B, OXCT1, OXR1, P4HA1, P4HA2, PABPC1, PAIP2, PAK6, PAMR1, PAN2, PANK4, PAPLN, PAPOLA, PAQR5, PARD3, PARD6G, PARG, PARVA, PAWR, PBDC1, PCDH9, PCGF1, PCMTD1, PCNP, PCOLCE2, PCP4, PCSK7, PDCD11, PDE1B, PDE2A, PDE6H, PDE7A, PDE8B, PDGFC, PDGFRL, PDK3, PDLIM4, PDLIM7, PDPK1, PDPR, PDZD11, PDZRN3, PEG10, PEG3, PES1, PEX12, PFKM, PFKP, PGAP4, PGM2, PGM5, PGR, PHAX, PHC3, PHF20, PHF21B, PI15, PI16, PIGO, PIGT, PIGU, PIK3C3, PITPNM3, PJA2, PKD2, PKHD1L1, PKIA, PLA2G4A, PLA2G4B, PLA2R1, PLAA, PLAT, PLB1, PLCB4, PLCXD3, PLD1, PLEKHA5, PLIN4, PLN, PLOD1, PLOD2, PLP1, PLPBP, PLPP1, PLPPR4, PLPPR5, PLXDC1, PMS1, PNCK, PNRC2, POC5, POF1B, POFUT3, POLA1, POLE4, POLK, POLR1A, POLR1E, POLR2B, POLR2H, POLR2J, POLR2M, POLR3B, POLR3D, POLR3E, PORCN, POT1, PPAN, PPCDC, PPFIA4, PPID, PPIE, PPIH, PPIL4, PPIP5K1, PPM1K, PPME1, PPP1CB, PPP1R12A, PPP1R7, PPP2R1B, PPP2R2B, PPP2R3A, PPP3CB, PPP3R1, PQBP1, PRCP, PRDX5, PRELP, PRKAA1, PRKAB2, PRKAG1, PRKAG2, PRMT3, PRMT5, PRMT7, PRND, PRNP, PRPF18, PRPF39, PRPF8, PRPS1, PRPS2, PRR3, PRRX1, PRRX2, PSD, PSKH1, PSMB4, PSMC1, PSMC3, PSMC5, PSMD2, PSMD9, PSMG1, PSMG2, PTBP2, PTGDS, PTGER1, PTGER2, PTGER3, PTGES3, PTGFRN, PTGIS, PTGS1, PTK2B, PTPRQ, PTPRU, PTS, PUM3, PUS3, PUS7L, PWP1, PYGM, PYROXD1, QARS1, QTRT1, QTRT2, RAB18, RAB23, RAB30, RAB32, RAB33B, RAB3GAP2, RAB3IL1, RAB4A, RABGAP1L, RAD1, RALGAPA1, RALGPS2, RALYL, RAN, RANGRF, RARRES1, RARS1, RARS2, RASGEF1C, RBIS, RBL2, RBM20, RBM27, RBM34, RBM41, REEP1, REEP2, RELL1, REPS1, RERG, RERGL, REV3L, RGS2, RGS5, RHOU, RIC3, RIC8B, RIN1, RLIM, RNASEH1, RNASEH2C, RND3, RNF113A, RNF121, RNF139, RNF150, RNF157, RNF166, RNF180, RNF185, RNF20, RNF38, RNF7, RNF8, RNGTT, RPA1, RPA2, RPAP2, RPGRIP1L, RPL15, RPP21, RPP30, RPRD1A, RPS6KA5, RPS6KC1, RPUSD3, RRAGB, RRP12, RSL1D1, RSL24D1, RTCB, RTF2, RTN1, RTRAF, RWDD1, RYR2, S100A1, S100PBP, SACK1F, SAMD12, SAMTOR, SCAF11, SCARA5, SCIN, SCMH1, SCN3A, SCN7A, SCNM1, SCOC, SCRN1, SDAD1, SEC11A, SEC22A, SEC23A, SEC23IP, SEC24B, SEC24D, SEC31A, SEC31B, SEH1L, SEMA5A, SENP5, SEPTIN5, SERGEF, SERINC5, SESTD1, SETD3, SETD7, SETMAR, SETX, SF3A3, SFRP2, SGF29, SGSM2, SH3BGRL, SH3GL3, SH3RF3, SH3TC2, SHISA4, SHISA5, SHOC2, SHOX2, SIAH3, SIN3B, SIX4, SKP1, SLAIN2, SLC10A6, SLC12A6, SLC16A1, SLC16A5, SLC22A15, SLC25A14, SLC25A40, SLC25A51, SLC2A1, SLC2A10, SLC2A12, SLC2A3, SLC2A4, SLC38A2, SLC4A3, SLC4A7, SLC52A3, SLC6A8, SLC71A1, SLC7A3, SLC7A6OS, SLC8A1, SLC9A6, SLC9A9, SLITRK2, SLITRK3, SLITRK6, SLMAP, SLU7, SMARCA1, SMC5, SMCO3, SMG8, SMIM19, SMIM20, SMIM3, SMIM7, SMOC2, SMTN, SMTNL2, SMU1, SMYD4, SNAP91, SNAPC1, SNAPC2, SNCA, SNCG, SNRNP200, SNRPD1, SNRPG, SNX14, SNX16, SNX2, SNX31, SNX32, SNX6, SOBP, SORBS2, SOX10, SOX5, SOX8, SPAG16, SPAG9, SPART, SPATA6L, SPATS2L, SPECC1, SPEG, SPG7, SPICE1, SPOP, SPOPL, SPOUT1, SPTLC3, SRFBP1, SSB, SSPN, SSU72, ST13, ST6GALNAC6, STAC, STAG1, STAG2, STAP2, STAU2, STK3, STK38L, STK40, STMN2, STOML2, STON2, STRN3, STX7, SUGP2, SULF1, SULF2, SULT4A1, SUMO3, SUN1, SUPT20H, SUPT6H, SVIL, SWI5, SYCP2, SYNC, SYNCRIP, SYNE3, SYNPO2, SYT1, SYT16, TAF1D, TAFA5, TAGLN, TASOR2, TBC1D1, TBC1D10A, TBC1D19, TBC1D20, TBC1D23, TBC1D4, TBC1D8B, TBC1D9, TBCK, TBX18, TCF12, TCP1, TCTN2, TDRD3, TEC, TECPR2, TENM2, TENM4, TEX10, TFG, TFIP11, TGM1, THADA, THAP1, THAP6, THBS1, THBS2, THG1L, THOC7, THTPA, THY1, TIGD4, TIGD7, TIMM17A, TIMM9, TIMP1, TKTL1, TLK1, TM2D3, TMA16, TMC3, TMCO4, TMED8, TMEM108, TMEM132B, TMEM176A, TMEM176B, TMEM203, TMEM238L, TMEM263, TMEM35A, TMEM38A, TMEM50A, TMEM51, TMEM63C, TMF1, TMOD2, TMTC1, TMTC3, TMUB2, TMX4, TNFAIP6, TNFRSF18, TNFRSF21, TNPO3, TNXB, TOGARAM1, TOMM6, TOMM7, TPCN2, TPD52L1, TPGS2, TPK1, TPM1, TPM2, TRAP1, TRAPPC12, TRIM21, TRIM23, TRIM54, TRIM65, TRMT10A, TRMT5, TRMT6, TRMT61A, TRNAU1AP, TRPC4, TSR1, TSTD2, TTC19, TTC22, TTC27, TTC3, TTC33, TTC8, TTF2, TTI1, TTL, TTLL7, TUBB2A, TUBB6, TUBGCP4, TUBGCP5, TWIST1, TXN2, TXNDC15, TXNDC16, TXNL4B, U2AF1L4, UBAP2L, UBB, UBE2B, UBE2Q2, UBE2W, UBE3D, UBE4A, UBE4B, UBOX5, UBP1, UBR1, UBR2, UBR5, UBXN2A, UGGT2, UHRF2, UNC5B, UPK3B, UQCC1, USE1, USP10, USP11, USP28, USP3, USP4, USP9X, UTP18, UTP4, UTP6, VCPKMT, VDAC3, VIPAS39, VIRMA, VIT, VLDLR, VPS11, VPS13B, VPS16, VPS29, VPS33A, VPS35, VPS35L, VPS4B, VPS8, VRK3, VSTM2A, VWA1, VWDE, WASHC2C, WDR1, WDR12, WDR19, WDR27, WDR43, WDR73, WDR75, WDR77, WEE1, WIPI2, WNT10A, WNT10B, WNT4, WNT6, WRN, XK, XKR4, XPO5, XRCC5, XRN1, XRN2, YAE1, YIPF4, YWHAQ, ZBED6, ZBTB11, ZBTB32, ZBTB40, ZBTB5, ZC3H6, ZC3H8, ZC3HAV1L, ZCCHC12, ZCCHC4, ZCCHC7, ZCCHC8, ZDHHC15, ZFC3H1, ZFP14, ZFP30, ZFPL1, ZFR, ZFYVE21, ZKSCAN5, ZKSCAN8, ZMYM6, ZNF143, ZNF148, ZNF169, ZNF18, ZNF184, ZNF202, ZNF235, ZNF239, ZNF274, ZNF277, ZNF286A, ZNF287, ZNF317, ZNF383, ZNF391, ZNF394, ZNF397, ZNF41, ZNF425, ZNF432, ZNF449, ZNF45, ZNF469, ZNF483, ZNF510, ZNF512, ZNF518B, ZNF565, ZNF605, ZNF613, ZNF641, ZNF644, ZNF654, ZNF655, ZNF674, ZNF691, ZNF692, ZNF703, ZNF711, ZNF770, ZNF772, ZNF774, ZNF790, ZNF793, ZNF837, ZNRD2, ZPR1, ZRANB3, ZSCAN12, ZSCAN20, ZSWIM1, ZYG11B

Column: Table6.xlsx-7-gene_symbol
Genes (102): ABCA6, ACBD4, ACE2, ADORA3, AGTR1, ANKRD22, ATP5IF1, ATP5PO, ATP6V0D1, BATF, BOK, BTC, C1QA, C1QB, C1QC, C3AR1, C6, CA14, CCL14, CCL23, CD180, CD1D, CD300E, CDH8, CFH, CGREF1, CHCHD10, COX4I1, COX5B, COX7A1, CSF1R, CXCL16, DEGS2, DPF3, DPP4, ENHO, ESRRA, EYA4, FBXW5, FERMT1, FGD2, GAPDH, GJB2, GRB14, HEBP2, IDH3G, IL1R2, IL1RAP, IL1RN, KCNK5, KIAA1191, LAIR1, LCN2, LRRC25, MDH2, MGST2, MMP19, MSRB1, MTCH2, MTHFD1, NDUFA1, NDUFA13, NDUFA6, NDUFA7, NDUFA8, NDUFA9, NDUFB7, NDUFB9, NDUFS7, NECTIN1, P2RY13, PCP4L1, PGM1, PPP1R3B, PRXL2B, RBPMS2, REEP4, RND1, RTN4RL1, SACK1H, SAMD11, SAMM50, SAR1B, SCCPDH, SCPEP1, SEMA4A, SERPINF1, SIGLEC11, SIRPB2, SLC22A1, SLC27A6, SNTA1, SUOX, TFEC, TIMD4, TIPE3, TMEM45B, TMT1B, UGDH, UQCR11, UQCRC1, UQCRQ

Column: Table6.xlsx-8-gene_symbol
Genes (502): AAGAB, ABHD17C, ABR, ABRACL, ABT1, ACTB, ACTN2, ACTR1A, ADA, ADAM28, ADAMDEC1, ADAMTS12, ADAMTS17, ADGRE2, ADGRE5, ADIPOR1, ADRB1, AKAP5, AKIRIN1, ALOX5, ANKRD13C, ANXA11, AP1G2, AP1M2, ARF1, ARHGAP1, ARHGAP28, ARHGAP42, ARHGDIB, ARMC6, ARPC1B, ARPC3, ARPC5, ARRDC1, ARV1, ATF7IP2, ATP6V0E1, ATP6V1D, ATP6V1F, ATP6V1H, BAK1, BBIP1, BCAM, BICD1, BMP2, BMP3, BMP5, BORCS5, BRINP1, BTG2, BTG3, BTK, BUB3, BUD23, BUD31, CA13, CAB39, CAB39L, CALHM5, CALM1, CAMK2G, CAP1, CAPG, CAPZB, CARD11, CASP4, CAVIN4, CBLB, CCDC137, CCDC60, CCDC69, CCL13, CCNA1, CCR1, CD1C, CD1E, CD37, CD3D, CD55, CD63, CD72, CD74, CDC42BPG, CDC42SE1, CDKN1A, CDKN2B, CDR2, CEBPG, CEP20, CFAP45, CFAP97D2, CFD, CFL1, CHAD, CHFR, CHMP2A, CHODL, CHST2, CIB1, CIB2, CIBAR2, CIITA, CLDN23, CLEC5A, CLIC5, CNTFR, COL6A5, COLGALT1, COMMD6, CORO1A, CPSF2, CRACDL, CRLF3, CRTAC1, CSTB, CTLA4, CTXN1, CYP2S1, DAPK3, DAPP1, DCBLD1, DCLRE1A, DCTN5, DCTN6, DGKB, DHPS, DIABLO, DLC1, DLK2, DOK6, DPH5, DPP3, DUOX1, DUOXA1, DUOXA2, DUSP2, DUSP22, DUSP3, DYNC1LI1, DYNLL1, DYNLT3, DYSF, EDARADD, EHD4, EHF, EIF1AD, ELOVL1, EML2, ENSA, EPPK1, EPS8L1, ERCC6L2, ESRP1, EVI5L, EVPL, EXOC5, F11R, F3, FABP5, FABP7, FAM167B, FAM178B, FAM184B, FAM229B, FAT3, FCGR1A, FCMR, FHDC1, FLOT1, FLRT3, FOS, FOXF1, FOXF2, FOXP2, FYCO1, FZD1, G6PD, GABRP, GATA3, GATA5, GATA6, GDF5, GIMAP2, GJB3, GMFB, GNB4, GOLPH3, GPC4, GPNMB, GPR20, GPX1, GREM1, GTF2E2, GTF2H5, HAS2, HK1, HLA-DRB1, HNRNPF, HRH2, HS3ST2, HSF4, HVCN1, IER3, IFNGR1, IL16, IL31RA, INAFM2, INSC, IRF5, ISG20L2, ISM1, ITGA5, ITGAX, ITGB5, ITGB6, ITGB7, ITSN2, JPT1, JUNB, KCNAB2, KCNJ15, KCNS3, KCTD17, KCTD2, KIAA0408, KIAA2012, KIF3B, KIF5B, KIF9, KLC2, KLF4, KLF9, KPNA3, KRT17, KRT19, KRT7, LAMC2, LAMTOR4, LAMTOR5, LCP1, LIPH, LMLN, LRRFIP1, LSM7, LURAP1L, LY9, LYVE1, LZTS1, MAB21L3, MAB21L4, MAP7D1, MAPRE1, MARCHF2, MARCHF3, MAST2, MEA1, MED11, MED21, MED28, MGAT4A, MICALL1, MICALL2, MICOS10, MMP12, MSANTD3, MSC, MTUS2, MUC20, MVP, MYCL, MYL12B, MYO18B, MYO1F, NBEAL2, NCF2, NCF4, NECTIN3, NEU1, NFATC2IP, NFE2L1, NFKBIB, NKAIN3, NLRP3, NMNAT2, NMT1, NT5DC2, NTPCR, NUDT18, OAS2, OGFRL1, OSBPL11, OSBPL2, OSBPL3, P2RX2, P4HA3, PARP8, PDCD10, PDCD6, PDE4D, PDE7B, PDPN, PDZRN4, PFN1, PHACTR4, PHLDB2, PHOSPHO1, PHTF1, PICALM, PIP5K1B, PKDCC, PKIB, PKM, PLBD1, PLCH2, PLD4, PLEKHO1, PLXNA2, POLR1H, POLR2G, POLR2I, POSTN, PPA2, PPARD, PPP1R14A, PRDM6, PRKAR2B, PSMB2, PSMB3, PSMD1, PSMD4, PSTPIP1, PTGES, PTPA, PTPN11, PVR, RAB11A, RAB1B, RAB25, RAB37, RAB5C, RAD51AP2, RAP1B, RASA4B, RASL12, RASSF3, RBX1, REPS2, REX1BD, RGS1, RGS10, RGS7BP, RHBDF2, RHBDL2, RHOA, RHOB, RHOBTB1, RIPK3, RIT2, RNF181, RNF19A, RNH1, ROCK1, ROGDI, RPS6KA3, RPS6KA4, RRAS2, RUNX2, RYK, S100A4, S100P, SAE1, SASH3, SAT1, SEC14L1, SEMA3E, SEMA3F, SEPTIN9, SERPINB10, SERTAD1, SERTM1, SGCD, SH2B3, SH2D4A, SH3BGRL3, SH3GLB2, SH3YL1, SHB, SHH, SHQ1, SIPA1L2, SLC16A11, SLC25A43, SLC35E4, SLC36A1, SLC44A4, SLC5A5, SLC60A1, SLC7A6, SLC9A1, SMAD7, SMIM41, SMPDL3A, SNAP23, SNAP29, SNRNP35, SNRPF, SNUPN, SNX12, SNX3, SOCS7, SORCS1, SPA17, SPINT1, SPN, SPOCK3, SPON2, SRD5A3, ST3GAL1, ST3GAL2, ST3GAL4, STARD13, STARD3NL, STC2, STING1, STK4, STX11, STX12, SULT1C3, SUMF1, SUSD1, SYTL2, TACSTD2, TAF8, TAL1, TAOK3, TASL, TAX1BP3, TBC1D30, TBX20, TBX4, TBX5, TBXAS1, TCTA, TENT5A, TFDP1, TG, TGM2, TIAM1, TIPARP, TLR7, TMEFF2, TMEM213, TMEM26, TMEM50B, TMEM59L, TMOD4, TMPRSS2, TNC, TNFAIP2, TNFRSF14, TNFSF11, TNFSF15, TOR1A, TP53INP2, TP63, TPM3, TPPP3, TRAF3IP3, TRAPPC1, TRIM47, TRIM7, TRNP1, TRPC3, TSHR, TSPAN1, TTC7B, TXNDC17, TXNRD1, UBAP1L, UBE2A, UBE2L3, UBE2N, UBE2V1, UNC45B, USP25, USP5, VAMP5, VEGFD, VGLL1, VPS25, VSNL1, VWA5A, WFDC1, WFDC3, WNT7B, YIF1B, YPEL2, YPEL5, ZNF219, ZNF365, ZNF513, ZNHIT6
